Source: Rummagene, which extracts columns of genes from supplementary tables. Genes are given as human symbols even where the study used another organism, and not in the table's order.

Genes (245): RAB2A CD9 USP4 USP16 ADO REV3L SEC23B RFK ELOC ZFAND6 WIPI1 CD55 EDEM3 MKNK2 VPS54 CCNC BLTP3B MFF SUCLG2 ARL6IP1 PDS5A ORC4 MEF2A IBTK RNF103 DENR LAPTM4A DRAM1 KLHL20 TOB1 PDLIM5 CDC73 SELENOF CEBPB THAP1 BICRAL LARP4 KIN MYO5A XPOT THOC7 SLC35A3 UBE2A ZEB2 TSPAN31 DEK PSMF1 MED7 CLPX TM2D3 PDHX RAB7A SOCS5 NFE2L2 RMND5A SAT1 ARAP2 TAF11 SERBP1 PSPC1 SRSF10 DERA CHUK EP300 RP2 C6orf62 MAP4K3 EBAG9 KCTD9 ARMCX3 MARCHF7 MEAF6 PPM1B NPTN MICU2 PPP2CB RNF170 LAMP2 GLIPR1 EIF3J SAR1B CLIP1 GNPTAB NDUFA5 HBS1L PRELID3B IMPACT RPL37 SCP2 YTHDF3 PAIP1 RAB27A FAM216A EIF4E ARPC2 TMX1 RAP2C ZNF468 WWP1 MAP3K8 C5AR1 UBXN8 DYNLT3 EPS15 TCEAL4 NUP88 GRSF1 SYPL1 SKIC3 FUCA1 PAK2 UFM1 CTBS PLAA CSGALNACT2 IVD MAK16 SNX10 ZNF292 CISH RTN4 LYPLA1 C1D NXT2 U2SURP CDC5L WBP11 SERPINB1 USP9X ULK2 SUB1 PICALM DNTTIP2 PRRG4 UBE2B ZSCAN16 ITM2B PCNP ATP6AP2 ANP32A YWHAQ SUCLA2 PRNP RAB29 TXNRD1 EID1 LILRB2 CAPZA2 SRGN PFDN4 ANKRA2 PTP4A1 TSPYL4 CBX3 VCAN ARPC3 TERF1 C5orf22 CEBPD RALA MTHFD2 YWHAB PTEN TMEM70 GLUL ST3GAL6 ISCA1 SARAF COMMD8 ANXA1 OGFRL1 RCN2 SMN1 NDUFB1 ARMCX1 TRAPPC13 SEMA3C PSME4 TMEM165 TRIM8 BECN1 SUMO1 ZFP36L1 CNOT2 LSM5 FUBP3 LEPROT KTN1 EWSR1 LARP4B HMGN4 SNRPA1 PPP1CB RAB11FIP2 FOXN3 HSD17B11 TMEM115 RDH11 TSNAX MCM9 SP2 RBMS1 REST UBE2E1 CAPZA1 ATP6V1C1 UBE2K AKAP7 HUS1 SNTB1 PPP2R3C CUL2 RUBCN TMSB4X NAA50 DTWD1 TBL2 DR1 E2F3 AUH NUMB CHMP2B CPEB3 CYP1B1 SHOC2 SKP1 LYN CYB5B QKI SRP9 PSMD10 USP8 RPL39 SEC23A STXBP3 ATP2C1 LIN7C KYNU AMD1 DUSP11 SLC25A24 COXFA4 CCDC91 RNF11 UTP3
Column: 41598_2019_45989_MOESM3_ESM.xlsx-CD14_Plum1-ABCD3
Caption: classify patients more effectively. The genes in each module are available in (Supplementary Data **S2**)  Dataset 2

Genes (352): ALAS1 OAS2 SERPING1 EXT1 RGL1 GCNT1 PTPN12 KLF9 DNAJC15 RIPOR2 NRIP1 HPRT1 FCGR3B STAT2 VAV3 MERTK NAT1 MT1HL1 MSMO1 UBE2L6 HEG1 LRRFIP1 DICER1 MBD2 FFAR2 GPN2 TFG H2BC21 TRIM14 ZCCHC2 KLHL9 PLAGL2 TOR1B MAP2K6 TNS3 STIMATE HLA-F STS GHITM TCN2 LMO2 C3AR1 POLB RNASE1 RHOA VWA5A ZNF443 JUP SMCHD1 MYD88 ZNF267 PIN4 BCAS2 SPATS2L CLN5 RAB1A PHF11 ANKRD49 ADD3 CDC40 KCNJ2 CYLD SHFL RTCB TIGAR B2M ENPP4 C1QA MSL2 MAGOH GBP1 TRAF6 RPP38 ZC3HAV1 CNIH4 TMEM131 PSMD12 DNASE2 RHEB DBR1 TMEM50A FYCO1 PFKP ATP6V0E1 IFNGR1 ISG20 LIPT1 SPTLC2 QTGAL PTPRO RAB8A CASP3 SC5D ITFG1 GCLM IFITM1 CHMP5 NMI SNRK MRPL16 AGRN SKAP2 SIGLEC1 OAS1 DYNLT1 C1GALT1C1 AIM2 MRPS22 TANK IFI27 PLAC8 CIRSR RNF122 PPP2R1B LY6E ATXN7 IFIT5 PARP12 NAB1 RTP4 SLC31A2 MRPS14 UCHL3 RPS27 ST3GAL5 S100A8 UBE2J1 ACSL1 SP100 TFIP11 NECAP1 DPM1 ATP10A MARCKS TSG101 IRF7 PML NDUFS1 DECR1 NGRN PANX1 CCR1 TRIM22 SSB DCTN6 HERC6 SQLE S100A11 TCF4 STAT1 ATP8B4 FADD MRPL19 ZNF350 HLA-B CTSL TBK1 CXCL10 PPM1D TIMP1 HLA-A ABRAXAS2 RAB9A TLR2 PGK1 MX1 PSMB9 RC3H2 PSMA4 IL15 NT5C2 RBM7 MRPL18 GCH1 TENT5A DYSF OASL LXN CREG1 RIN2 NPC1 WDR5B PELO CD2AP BTG3 GPR65 HLA-C N4BP1 IRF9 LY96 TRIM38 SP110 SLC30A1 PLSCR1 HERC5 CTSS FPR2 ZNF322 KMO SNX1 IFIT1 IL6ST DAB2 REC8 MGAM DDIT4 GLRX2 KDM5B KDM6A DIAPH1 PCMT1 SLCO4C1 MT1H FKBPL SH3GLB1 TMPO PHF3 TFEC IFITM2 RSAD2 ADAR NAPA PIK3CA SLA ATP5PF AIMP1 TCF7L2 PER2 MX2 TYROBP KAT2B CD38 IL1RN DENND1B MYL4 MAML1 RBX1 C11orf24 CHPT1 MT2A FAS DHRS7B COX17 FMR1 METTL18 IFIT3 ARL4A PRKAG2 ARHGAP26 STOM NFE2 CTSC MYL12A TNFSF10 RABGAP1L ADAM17 VRK2 SRP19 TRIM21 IFI35 SCFD1 MT1F BST2 GNG5 BARD1 TAOK3 ACVR1B CUL1 PHTF2 MT1G TDRD7 RAB11A LGALS3BP RAPGEF2 CALML4 GBP2 IFIH1 SAMSN1 TMEM123 PSMC2 IFI44L YME1L1 CMTR1 TMEM255A BACH1 HBP1 BLVRA ZBTB1 EPHB2 TDP2 VEZF1 IFIT2 IFI44 VDR GALNT3 USP18 CALM1 METTL5 XAF1 GPR137B ATP11B CD300A USP25 MILR1 RPS27L LAP3 SAMD9 PSME2 MYOF MT1E TAP1 SLC25A46 ISG15 LARP7 CNP PIGB PLIN2 TMED5 ZNF701 IQGAP2 SWAP70 IFI16 OAS3 SEC22B COA1 DRAP1 MAFB DDX60 NTAQ1 ATP6V1E1 MT1X MS4A4A CHIC2 MED28 FAM8A1 IFI6 IFITM3 RIGI NDUFB3 WDFY3 HELZ PNO1 CAPN2 ADAP2 WDR41 BCL10 RNASE2 CASP7 ARID3B EIF2AK2 HNRNPA2B1 MYC
Column: 41598_2019_45989_MOESM3_ESM.xlsx-CD14_Yellow-ABCA1
Caption: classify patients more effectively. The genes in each module are available in (Supplementary Data **S2**)  Dataset 2

Genes (85): TASOR MASP1 KLF12 LMF1 HYAL2 BLM TMEM59L SYT11 NDST1 EP400 ITFG2 TNPO3 ARHGAP10 TMEM212 SLC12A4 S1PR4 GNA11 TBP SEPTIN6 CHD4 UNC45A ASTE1 CCL5 KMT2A PAX8 PRDM14 ERP44 KIF21B HAP1 FLCN APOD ENSA ASXL2 CCDC51 FUT6 KANSL3 TRAF3 TNNI3 FAM114A1 MUC5AC ZHX3 RNGTT OCA2 LPAR1 MMP9 POLR2C TUG1 ZNF665 PGGT1B N4BP2L2 ATP5F1C ITGAL PRODH MLH3 FGFR1 SPN CD27 MYO1C C1orf216 STK39 POLR1C MYB SCAF4 CD3D GAB1 TCAF1 CAST MACF1 BTBD7 KSR1 NCALD ZNF76 FBXO9 MICAL2 RRP15 ZNRF4 USP34 APOL1 CEMP1 AGTPBP1 CROT SFI1 INTS14 EPM2AIP1 KPNB1
Column: 41598_2019_45989_MOESM3_ESM.xlsx-CD14_Greenyellow-ACVR2A
Caption: classify patients more effectively. The genes in each module are available in (Supplementary Data **S2**)  Dataset 2

Genes (253): KIR2DL2 MAPK8IP3 EIF3M RNASEH2B GPR107 ACOT11 GIPC1 LGALS8 HECTD4 TZMP1 MDK LDLRAD4 PIPOX NFATC4 OPN3 NNAT THY1 BABAM2 PAPPA2 ATXN10 TTC17 WDTC1 PSMD4 DOCK1 ZNF337 HDAC6 SMC1A PSME3IP1 SMPD2 PRAF2 CLTA SMARCD1 REXO2 MARK4 RAB31 TARBP1 DST DNAJA3 PCYT2 ITPK1 CCDC86 SERINC2 PCYOX1L ATP8B2 NKTR ADGRB1 SLC15A2 SSBP3 SFN CPD LYRM9 PPIA UNC119 PLCB3 KLHDC10 SUPT6H TNS1 FBXL5 IQCC LMNA PUDP MINK1 NPEPL1 RHO CSNK1G1 CREBZF SNX11 ZBTB40 IKBKE CKLF SHQ1 RANBP10 CDKN2A NECAB3 CYFIP2 SORBS3 INTS5 PIGO LRCH4 PTGES BTNL3 TCOF1 PTCRA ST6GALNAC2 AKAP8L BAIAP2 SF3A1 DYRK4 CISD1 GOLGA3 PLA2G6 DRC4 ZNF592 SNCA DCAF1 MRE11 CCDC71 PRRC2B LGALS2 ENGASE SPACA9 KDM5C CTNNA1 C5 ZSWIM8 VPS13D CA1 UBE3B LRRN2 MED12 COA7 DYRK3 TBX1 RPL35A MPPED1 HMGB1 SLC46A3 TPT1 TMEM109 UGDH CAD PKD2L1 MBP AMT UBL3 NTM RAPGEF3 USE1 ENTREP3 SEC31A TOMM34 CHRNA2 CAMK2B SSBP1 THUMPD2 FKBP4 MAPK8IP2 KDM4C AGER ZMYND11 TRO NF2 NPTXR PDCD6 SLC28A1 CHRNG ZNF839 LAMC1 FBXO42 POLR1D CARS1 SNX3 CA14 MUTYH SLC44A1 NENF EPHB6 UNC13A ALS2CL NPR2 TMPRSS15 DHX32 GBF1 BACE1 HFE PPP6R2 GCNT4 ANKRD2 S100A13 STK24 DAXX ARMC7 MYO7A NIPAL2 CBX6 CEACAM6 OPHN1 ZBTB22 BARX2 BAZ2A IQSEC2 PIP4K2C COL6A2 UBAP2L TARBP2 CTSK DNPH1 NACA MPPE1 SUPT20H DHFR RPGR TNK1 ZNF629 RBM17 BNIP3L OCEL1 JRK WWC3 CD1A FXYD3 TRIT1 MTOR PDGFB CCDC9 AKT3 FUT7 GABBR2 PLEKHG3 SIGMAR1 TOP3A ARPP19 COL1A1 CDC42BPB MACROH2A2 MUC3B CBX5 RAP1GAP SLC7A6 ZMYM3 BRAP NUP188 R3HDM1 ZZEF1 GLS VAC14 GSTA1 TTLL12 CRIP1 BBS1 RPH3A PLCD1 MYO19 PEAK1 PKM NAA10 PTPA ALDH2 HMGA1 NR4A1 DPH2 EPHB4 SAFB2 ALDOB ONECUT2 GDPD5 SYT13 LUZP1 SFTPB TPM1 NOP14 LDB3 HNRNPD
Column: 41598_2019_45989_MOESM3_ESM.xlsx-CD14_Pink-ACAN
Caption: classify patients more effectively. The genes in each module are available in (Supplementary Data **S2**)  Dataset 2

Genes (122): STARD8 LLGL1 RRAGA WDR70 LMBR1L STEEP1 SEL1L OR2H2 C1orf54 YJU2B LRRC14 RAD1 PRUNE1 HMGXB3 PCDH12 MYBL2 MAP3K10 C14orf93 NSMAF GPATCH8 GABRR2 PHLPP2 TUB OXSM AIMP2 HUWE1 FXYD2 SECISBP2L AVPI1 VPS33B EEIG1 MYNN VAMP3 PPP1R26 UBE2D4 FASTK TRPM6 GALT AEBP1 SDHAF1 TRIO NUP210 TRIM45 HEATR1 TRIM26 HSPB6 SLC1A4 BEST1 C22orf31 RIN1 COL8A2 RBM19 POU6F1 DYNC1H1 LAMP1 GLP1R TIMELESS RAB3IL1 RMDN3 ITPKC MAST2 KLK3 KIAA0586 TBX5 PHKA2 DCUN1D4 CASP10 POFUT1 KRT31 DIMT1 FARS2 CEMIP2 CDX1 NTRK3 PLCG1 TYW2 RPS11 CKAP5 C2CD2 ST3GAL4 PLEK2 PRCP SLAMF8 PVR MTMR9 AQP6 UBAP2 CBFB INPP5E NIT2 EIF5B ARMC6 IPPK IFT88 PBX2 WNT10B GLT8D1 ZNF862 SCML2 ACSL5 PYCR1 EMID1 RPL38 ZC3H13 MLX ABITRAM MAGT1 PCK2 ZMIZ2 TCF3 ZNF419 MYO9A SUPV3L1 PPIG THRA CEACAM3 MTARC2 MAP3K7 ATG4B ADGRE3 MECP2 NFATC1
Column: 41598_2019_45989_MOESM3_ESM.xlsx-CD14_Purple-AATK
Caption: classify patients more effectively. The genes in each module are available in (Supplementary Data **S2**)  Dataset 2

Genes (217): MGST2 COPZ1 ITPA IARS1 GOT2 NHERF1 MAN1C1 DGLUCY MMS19 UQCRC2 AHCYL1 CAMLG NUP93 PABPC4 TPCN1 RPLP0 FXN EEF2 SHLD2 TSEN34 COX7C FKBP11 CDK10 SND1 ACIN1 PFKM PMM2 ISG20L2 PCBP2 TXN2 SLC25A6 SORL1 SPSB3 RPL15 NAP1L1 REPIN1 IMPDH2 TAF15 GATAD1 EIF3H CIITA LYRM4 DHX9 HDLBP PPOX NAE1 TUBG1 AHNAK LSG1 PAM THAP11 ATRN RPS16 PHB2 CCDC69 FBRS LY86 CD244 FCER1A SIVA1 SLC5A3 MAPK7 SUGP2 ILF3 FYN PHF20 CDC16 APEX1 CCT3 KAT2A RPA1 IVNS1ABP HLA-DMA CASC3 ECHS1 RCN1 RPS27A AUP1 EIF3F PON2 CYP27A1 DVL1 LDHB ZNF32 SRPRB NONO RPS17 LZTFL1 SLC25A5 SRSF5 SPCS2 DCTD ACP1 EIF3K ARIH2 ATP5MG ACYP2 RPL3 ATP5ME TARDBP EIF3L PTCD3 LRRC47 ATIC BTF3 FUBP1 SDR39U1 FAM162A FTSJ3 CDK19 GSS EIF2B5 POLR2I CAPN3 COIL HEMK1 ARL1 OXA1L MAP4K1 MXI1 ALOX5 HADHA LSM4 ST13 CES2 COX4I1 GOLGB1 SKP2 FOLR2 MBD1 PRKDC RPS6 METTL25B POLR2H EIF4B PTAFR RPL19 SPINT2 VENTX POLD2 EIF3A RPS7 STARD7 MPST RCC1 NPEPPS SGPL1 HEBP1 SGSM2 FBXO21 HNRNPA1 UBE2I CTNS KDM6B ASB8 ANAPC5 EIF1 EIF2B4 EIF3E TST EPRS1 INTS3 DUS1L ENG OSBP SPG7 SLC11A2 C2orf68 RPS23 GAS2L1 ARMCX6 AKR7A2 EIF2B3 EIF2D MRPS35 CYRIA RAE1 CRTAP AFG3L2 RPS10 EIF4EBP2 NPM1 CKAP4 PRKCB TBC1D12 RPL22 SEC11A PDCD11 RPS9 HNRNPDL HINT1 RPS3 GRWD1 SYK MPRIP SH3YL1 CCNB1IP1 RPLP1 FLII IPO5 GLG1 SET MAP4 FBL AP2B1 ZNF395 EIF3D SFPQ KATNB1 PSKH1 LETMD1 MDH2 HLA-DQA1 RPS4X LAS1L SRSF4 VPS4A
Column: 41598_2019_45989_MOESM3_ESM.xlsx-CD14_Sienna3-ABCC5
Caption: classify patients more effectively. The genes in each module are available in (Supplementary Data **S2**)  Dataset 2

Genes (586): ATP5F1C PPA1 LSM12 NAA35 MRPL23 CDK2 SRPRA DHFR IL6ST PSMB6 FA2H PBK GALNT14 HSPD1 HNRNPAB SNRPG TMEM184B SBNO1 CCNB2 RABL6 CHEK1 SLC39A7 ERCC6L BSG ALDH18A1 NCLN ELOB HMGB3 GABPB1 BRAP TK1 CDCA3 CDKN2A TXLNA PNO1 CENPE PSMB2 AGPS TDP1 TSLIG2 KIF2C PXMP2 NDUFA13 PSMA7 UQCRQ POLDIP3 ABCC4 ANAPC15 MRPS34 CNIH1 CINP GNB1 RABAC1 NCAPH ERO1A PRKAG1 SH3GLB1 HYI GDE1 IL2RB CCR2 KIF15 SLC12A2 CDCA8 ACTR1A GADD45A COX7A2L UBE2D3 TOP2A PRIM2 ATP8B2 ANG NEMP1 PARP2 GGCX NUDT21 GOSR2 CDK4 MTFR1 GLRX5 CALR FOXM1 CCND2 MAGEH1 EEF1E1 EMC1 PSMD8 SLC25A3 RECQL4 SDHB SZRD1 WDR76 DNAJC1 TIPIN BATF PSMA5 IFNAR2 ATP1B3 ATOX1 NDUFA7 EIF4A3 VAPA CDKN3 MRPL44 SAE1 NAPG RXYLT1 HEXB ZWILCH AURKA CSNK2A1 NCAPG CENPN DCPS NPM1 APOBEC3G MYDGF ACOT7 IL12A IARS1 RRAGD HMGB1 MRPL24 LGALS3 LTB4R CDK1 GNAS YIF1A MTRR RAP1A SLC25A11 ATP5MC3 MAPK6 PDE6D MELK YKT6 GLRX DDX19A FARSA AK2 SEPHS1 CCNE1 UBE2S MTX1 TTK ZNF593 SPAG5 INPP4A PSMB5 HDLBP STIP1 TST SNRPF CDCA4 CCNE2 KDM4A PCCB CCDC51 NRBP1 CDC6 ATP5PD POLA1 SLC16A1 RAD54B OGDH STIMATE CDC25A RNASEH2A PPP2R2A NDUFA9 IDH2 POMP SLC39A14 MRPL33 RER1 METTL1 ABCF2 DNA2 CDK5 NSDHL CSNK1E RANBP1 KIF23 UQCRC1 CALML4 PSMA2 FANCG HSF2 PSMC1 ZNRD2 SUPT4H1 PSME2 CHCHD2 BUB1B AP2S1 SP100 ASF1B SLC25A4 AGK NAPA LANCL2 AUNIP STIL SSR3 TMEM59 KIFC1 GTF2F2 ATF6 STRAP SLBP RNASEH1 DNAJC15 RCC1 CENPA ALDH3A2 LMNB1 PRMT5 MKI67 RAB27A UBE2L3 LAP3 MGST2 GCLM CEP15 EIF4H PRDM1 ACTA2 CDC20 PGRMC1 PRDX1 PMM2 UGGT1 R3HDM1 SIL1 TGOLN2 NDUFS7 SUMO3 TRAPPC3 HOXB7 EDEM2 BUB1 MRPS17 DONSON DDB1 COX6A1 OIP5 PSAT1 GTPBP8 SFXN1 KIF20A GTF2A2 PSMG2 ZWINT NDUFA1 APIP CEP55 KLHL5 TPX2 LMNB2 PGM3 CSRP1 MRPL42 CREB3 MRPS2 NTHL1 VKORC1 PAK1IP1 RAD1 GATB COX6B1 PSME3 NME1 CD320 PRC1 GNAI3 USP14 GPN2 TMEM106C SEC23IP ATP5F1B GINS1 HSD17B10 UBE2H ITGAX B4GALT1 IDE GTSE1 RRM1 AKR1A1 DESI1 XRCC4 ACTG1 B2M AP2B1 RFC5 TLE3 PAK2 GINS2 ITGB7 BPNT2 ATP5MF MDH2 MMADHC GALE TXN2 GORASP2 OPTN CARHSP1 NEK2 CAV1 MDH1 GMPPA CADM1 AURKB POLE2 CDS2 TIMM8B TRAPPC2L LRRC59 CHAF1A UCHL1 MRPS18B MCCC2 CHP1 SEC13 CENPF NEU1 SF3B5 ATP5PF COA4 NCAPG2 GOT2 TIMP2 POLR2D ADA ISOC2 PPP2R1B GADD45GIP1 SMC2 UBE2C LDHA H2AZ2 TRIP13 STARD7 ZNF207 CYC1 STAM2 TMED9 RUVBL1 APH1B MRTO4 LAMP5 PLK4 SRM PARPBP CRADD EMC9 LGALS1 FKBP2 CDKN2C CUL5 OSBP ESPL1 SMOX CNPY2 CALU CCNA2 MCM4 EIF2S1 SAMHD1 CCT5 SLC35A2 NOP10 SNRPD1 TMEM97 ERGIC2 ZNHIT1 MET ZDHHC3 NASP PHGDH MIS18A ABCB9 SLC25A5 PROSER1 AQP3 RMND5A ASPM ITCH ELL PSMD9 NFE2L1 RAD51 HIRIP3 ARL3 WDR12 SEL1L S100A4 CFLAR TSHR CENPM TUSC2 KIF4A C1orf216 MRPS11 RAB6A EIF4G1 PPAT PRMT2IP TXNL4A SPC25 GEMIN4 TMEM258 KPTN TIMM13 FADD MRPS7 DPP3 TMEM147 SLC7A5 PDXK CDC45 KIF14 SCAMP2 PPIF KCNA3 CLPB IGF2BP3 NDUFB8 GMDS ZNF35 PAICS H1-2 CRELD2 RAB2A PGD GABPA LRRC42 PSMB1 MSRB2 TOP1 MRPL3 BCAR3 PSMD14 CLIC4 MAGT1 MRPL15 CHST2 ORMDL2 PAGR1 MRPL12 RTL10 B9D1 POP7 XRCC5 F11R THEMIS2 GINS3 E2F8 IGF1 EBP BIRC5 UROS HBS1L DNAJC3 MPDU1 MCFD2 MGAT1 GUF1 APOL1 DTL SHMT1 SLIRP HACD3 CAMKK2 PXMP4 PRIM1 H2AX POLA2 GAR1 HJURP AEN SLC19A1 SDF2L1 UBFD1 RFK DNAAF1 UFD1 RALA RRBP1 REXO2 COX7B NDUFA2 UQCRFS1 FKBP1A MCM10 CNP EDC3 PHB1 PLOD1 FBXW2 GRB2 PKMYT1 APOO BUD23 MRPS16 PPP6C KIF22 DNMT1 ELAVL1 BCCIP DLGAP5 NDUFA6 FANCI RRS1 MCM6 NDUFAF3 GART YARS1 CTNNAL1 EFCAB11 PSMD12 TPGS2 PRCC NDUFAB1 EMC6 ACOX1 LARP1 WDR1 NDC1 LSM1 HMOX2 COX8A BMP8B DARS2 NET1 DAZAP1 ATAD2 TMEM248 TECR C21orf91 PSMB8 ARPC2 KIF18B TMA16 PSMD11 PDK1 NHERF1 CLIC1 COXFA4 TBL2 HMMR NBN ERG28 RGS13 HMBS SNRPC CUTA ADIPOR1 FLAD1 MYBL2 PLA2G12A TMSB10 PSMC3 PIM2 SRSF10 SLCO3A1 TUBB2B SRPRB PAFAH1B3 RAB8A GOT1 MRPL40 PRRC1 PNPLA4 ILRUN HES1 NSD2 TM9SF4 PPIA SKA1 CKAP5 TMPO ATP5MC1 BLMH PLAGL2
Column: 41598_2019_45989_MOESM3_ESM.xlsx-CD19_Darkolivegreen-AACS
Caption: classify patients more effectively. The genes in each module are available in (Supplementary Data **S2**)  Dataset 2

Genes (242): SLC12A8 TMEM223 PHTF1 NIPAL3 PSEN2 DNAJB12 NEUROD4 ERLIN1 PTGES2 NFYA ADCY3 FN1 INTS5 MCL1 CD99 LTK PPP1R14B DTX3 LPCAT4 VARS1 NHP2 DLEC1 RASGRF1 PTPN9 CCNP SGTA MSRB1 SLC4A10 IGK MAST2 ADAP1 SLC1A5 RRP9 RAB5A NUCB1 KCNQ4 ACO2 VAC14 THOC5 IL13 HSPBP1 PAFAH2 SYP JAG1 EIF3B APEH PPIC EIF2AK1 AP1S1 SUMO2 ZNF609 SLC6A2 ELMO1 VCX2 PCDHGB6 PEA15 REC8 FOXRED2 CHPF2 PRKCD PPP2R3A GANAB TMEM230 UPF1 CHN2 PSENEN POLE RBM12B NQO1 LILRB4 CDK16 BYSL PIGO FLNC MRM2 TRIP6 ARSA TARBP2 COPE LDLR GPR25 PTBP1 TIMM10 NOC2L SCAMP3 NPAS1 DCSTAMP PTP4A3 ALDH3A1 CLPP MROH7 CRMP1 IKBKE HAPLN2 MRPL34 PNMA2 MAPKAPK3 CTPS2 G3BP1 SAMD14 PLIN3 PPP5C UBE2Q1 CLSPN SPN NOLC1 ACP2 MBD1 RXRA MEF2D ATP6V0B SARS2 DNASE2 KCNN3 UBE2NL IGH STYXL1 PRR5 ZNF282 ARHGDIA CAD ADGRD2 CXCR3 DNAAF5 C11orf24 AKIRIN1 TADA2A ATP13A1 GGA3 DIAPH1 NDUFB2 HNRNPF THAP3 TKT HDGF TCEA1 OXCT2 MUC3A PLOD3 ARTN HMOX1 SEC24C CLDN14 HSPA6 ADRA2C SLC52A2 ATOSB RNF130 BTG2 PSMD5 DBP PTPN18 HROB ARF3 AURKAIP1 BAZ1B KCTD5 TOMM22 DOK4 DCTPP1 LRRC41 CYP4F12 UBE2N NUBP2 CCNF E2F1 RAC1 HAX1 CHPF RSPH6A MSMB PYGB YIPF2 TOX4 VPREB1 ACTB CSNK1D MICU1 POLR2L PEPD SIGLEC6 P3H1 DPM2 PTPN12 ARFIP1 IL1RAPL2 NABP2 PSMD3 EHD3 NKX3-1 VAV1 GCDH TCF25 GRWD1 EXOSC4 NDUFB7 ATG13 IQCE TEX261 SAP30 PCYT1B TDRD12 SLC35C1 KNOP1 IFRD2 FLNB KPNA6 RANGAP1 RITA1 PLA2G2D WDR18 LYPLA2 PFDN1 SIVA1 CCDC186 TSFM LDHC ANO10 BOP1 WDR62 ABHD14A COMMD4 MCAT KDM8 KATNB1 HOXC4 TOR3A PEX19 GNB1L ACLY NF2 PLK1 SLC16A6 EIF6 WTAP ALG3 GAS6 COMT SPAG11A STXBP6 PAM16 NOL3
Column: 41598_2019_45989_MOESM3_ESM.xlsx-CD19_Greenyellow-ABCC1
Caption: classify patients more effectively. The genes in each module are available in (Supplementary Data **S2**)  Dataset 2

Genes (145): CYTIP PGK1 TACO1 TIMM44 BID RGCC ELAC2 MCM7 ATF5 FASTKD5 RNF114 AHCY GUK1 TUBA1B PSMB3 NDUFS2 SLC43A3 TUBB4B YBX1 GSS ST6GALNAC4 LRP8 IRAK1 PARP4 PA2G4 PPP1R7 NUDC PGAM1 ELOA IMP4 SDF4 HNRNPC C12orf43 MAPKAP1 PSMC5 PSMD4 CD58 HPF1 LAGE3 ENO1 CDK7 SLC38A2 PIGT CLP1 TUBB3 POLDIP2 CCT3 GLO1 RPP30 NUP205 PSMA1 FASN SKP2 GPAA1 COPA MPHOSPH10 MIF SOD1 ALDOA COG7 GPI WDR45 GPN1 SLC2A5 TUFM ADI1 GALNT2 EIF3I PCK2 UBL4A POLD3 CFAP298 SSR2 FAF2 DENND3 SLC39A8 B4GALT5 TDRD7 GTPBP4 PSMB4 EIPR1 VDAC2 SF3B2 PSMD2 NQO2 ATP1A1 ATP2C1 TRAP1 SSRP1 MECR CCDC86 LSM4 SPTLC2 TBC1D15 RHOB FTSJ1 PUS3 NUCLEOLIN ZNF410 MCOLN1 CKLF SLCO4A1 NDUFV2 NRDC EIF2B4 GSTZ1 SLC3A2 KARS1 ERGIC3 TNPO3 AP3D1 IPO4 NOL7 DAP EDF1 CCT7 GAPDH DYNLRB1 ADSL BCL2L11 NUDT15 PPIH CHST11 MCM5 TUBA1C GSTO1 LRPAP1 BCKDK ATF4 MTMR12 WARS1 MRPL11 NUDT1 TTLL12 MAD2L1BP TUBB GCN1 IMMT LCMT1 MAGED1 NUP93 DDX39A ECHS1 XRCC6 ODC1
Column: 41598_2019_45989_MOESM3_ESM.xlsx-CD19_Steelblue-ABCF1
Caption: classify patients more effectively. The genes in each module are available in (Supplementary Data **S2**)  Dataset 2

Genes (562): ASNS TMED2 OGT TM9SF2 ACAT1 CBX3 LMO4 USP46 TMED3 FEM1C ANXA7 HSPA9 CDV3 CAPRIN1 AKAP1 ARFGAP3 SEC24A RIPK1 MAN1A2 EDEM1 TRRAP GLUD1 C1QBP DERL1 PPIB HSP90B1 ARID3A TES SEC63 UBXN4 GPX7 GOLT1B SPCS2 NUSAP1 SPCS1 UBE2E1 BBIP1 L2HGDH EIF3A NNT EIF4E RCN2 SND1 NMD3 SRGN NIBAN1 PLAAT3 IPO7 SUB1 NXPE3 XPOT RBM47 SEC11A ACTR2 CANX M6PR GLDC HSPA13 TMEM39A MGLL PERP PCLAF HERPUD1 SNX13 ISCA1 DCTD MANEA DUSP5 PABPC4 GLUD2 TMEM135 STEAP3 AASDHPPT XAF1 TRAM2 PRDX3 RHOQ CAAP1 SPTLC1 NONO DENND5B ACADM TESC LARP4 STRN3 COPB1 GPRC5D KRR1 SUCLG2 MRPL35 SCARB2 MYO1D TYMS S100A10 CREB3L2 UFL1 SRPK1 PPP3R1 ZC3H13 GLE1 P4HB TGDS RACGAP1 NUDT4 DNAJA2 ZDHHC13 EID1 VDAC1 CEP57 IL6R MAN1A1 CORO1C TAF2 FNDC3A IRF4 MTDH SS18 CASP10 PRKAG2 RRM2 EBAG9 LIMS1 ANP32B MLLT10 TM9SF1 VOPP1 OSBPL9 UBE2A CASP3 ANKRD12 SLC30A5 IMPA1 SLC1A4 RUFY3 GALNT3 CAPZA2 EIF3J ARL4C RNPEP ZNF706 SELENOT OAT IQGAP2 APOBEC3B YIPF5 ENTPD1 MACROH2A1 ELL2 ARMC1 DCTN4 B4GALT3 CTBP1 MORF4L1 GDI2 BTN1A1 RNF19A PTP4A2 NFE2L2 SHCBP1 HYOU1 ARHGEF12 HSPA4 CPOX ALG5 KIF11 ILF3 DDX3X RPRD1A MTF2 DCTN5 CCNB1 ATP6AP2 GSN ATXN1 IL12B CUL4B YWHAE SUMO4 NUCB2 LINS1 KDM5A PREB CLASP2 JUN CAPN2 PTPN11 TENT5C USO1 UAP1 HSD17B8 GLG1 PLK2 RIF1 GLS CAPN7 BRCC3 BAG2 MANF MLEC USP8 INSIG1 CDC27 RBBP4 PDLIM5 CBX6 RDX DNMT3B EPRS1 ZFR GOLPH3 LITAF DNAJB9 FNDC3B SEMA4A EIF5 STK38L NFIL3 NT5DC2 FUT8 ORC2 CHST15 OXR1 NIPSNAP2 ZFAND1 LAX1 GPNMB CBFB HIBCH COL13A1 YWHAH PIAS2 ARL1 MAPRE1 PPP1CB PSEN1 SPATS2 GFPT1 WDR44 RAB1A HNRNPR CD59 CCNC SMARCC1 ODR4 UBE4B RBM3 SLC39A6 ACVR1 EXOC5 BARD1 PLAAT2 TOR1AIP1 NRAS MAN2A1 TLK2 SORT1 POU2AF1 MTHFD2 OSBPL3 MBNL2 DNAJC10 SEC31A ROCK2 CD164 SEC61B AZIN1 SLC35B1 PTGES3 BCKDHB TRA2A NTAQ1 FBXW7 C6orf62 NAGA ARL5A DAAM1 YIPF6 PLEKHA6 PEBP1 SCYL2 PELI1 BECN1 PDIA3 DDOST PDIA5 FDX1 STT3A CD38 JPT1 CKAP4 UBA6 PRKAR1A MFN1 VAMP3 LDAH KDM6A SSB EPHA4 CDK14 MACO1 PTPN22 ARHGAP6 ATP2A2 CITED2 SUMO1 SLC7A1 TMED10 ZBTB32 ERAP1 BBS7 SGK1 SRI UBE2G1 LMAN1 PPP1R2 XBP1 PRDX4 ETS1 DRC9 DNAAF2 LMAN2 EIF1AX SNX4 KDELR2 SP3 IVD IKZF5 HIF1AN ITGA4 TPD52 DAD1 CYB5B FBXO46 GGH TOPORS API5 PICALM ANKRD36 RPN2 ISOC1 CSF2RB SMCHD1 WIPI1 FUBP3 HSPA5 PHYH TFRC DSTN MARCHF7 CD27 CD86 SERBP1 CTBS ETNK1 PRPS1 DAPK1 G3BP2 LTN1 PAPSS1 RPN1 POU4F1 RAD23B ITM2C BZW1 SGPP1 SSR4 CSNK1G3 GCLC ECHDC1 PDIA6 BIK TP63 NCOA3 MGAT2 FUT6 MZB1 GPR15 PGPEP1 ARF4 WIPF1 URI1 GALK2 ADSS2 ILF2 TRIM23 SSR1 SERP1 MOB1A SKIC3 HSPH1 CEP97 MED17 PIGK TFAM GHITM IQGAP1 FXR1 INTS14 TFDP1 EGLN1 GSPT1 SPAG1 EDEM3 ETFA RHOA FLI1 UBE3A LIN7C IDH3A U2SURP TXNDC15 SEC61G TFB2M CLCC1 FKBP11 TOX BUB3 FAIM ANKRD17 MLX HIGD1A CDC42 TRIB1 UBA5 ROCK1 RAP2B COPG1 TMEM208 RTN3 DMC1 FEM1B CLINT1 PDIA4 DNM1L SLC35A3 SRP54 RECQL DERL2 SEL1L3 GALNT1 ARMCX3 RSRC2 PHF7 MAD2L1 NANS NUP98 RPL36AL SRSF1 CUL2 TFCP2 NAB1 PTP4A1 SPTSSA COBLL1 RPA1 IFT52 SEC23A PYCR1 PPCDC ARPP19 PARM1 CSPP1 DDX18 SEC22B CHUK MAP2K6 KCTD3 KCNJ13 CDK17 MED13L PSMD13 VIM CHST12 SLC25A46 B3GNT2 HMGB2 SEC61A1 TMBIM6 SRSF3 SEC24D TPP2 SLAMF7 SEC14L1 HCFC2 TMEM50B REEP5 TOR1A VDR ENPP3 YAF2 IQCB1 TUBGCP3 XPNPEP1 RAD17 TOMM70 SAMSN1 HS2ST1 HNRNPU MAP4K3 CLDND1 RB1CC1 RCBTB2 PAPOLA KLF10 MORF4L2 SLC33A1 YTHDF2 RNF115 SPOP TP53I3 ANP32E UBR5 TMX1 FAM114A1 PRKCI ACSL4 TSPAN31 SRP72 UBE2J1 TMED5 TWSG1 PLPBP NUP50 FPGT CDK2AP2 HMGCR ALG6 TMEM165 ZBP1 VCP HIRA ATG5 ITM2A TRAM1 LYPLA1 CENPQ TXNRD2 C1D ADAM10 AMD1 UFM1 IPO5 ARL6IP1 ANXA5 NBR1 PRELID3B DENND1B NAA50 PAQR3 CCP110 CENPU SMC4 SLC25A17 NFX1 SPCS3 ME2 CNKSR1 CRIP1 EED UCHL5 UGDH EZH2
Column: 41598_2019_45989_MOESM3_ESM.xlsx-CD19_Turquoise-AARS
Caption: classify patients more effectively. The genes in each module are available in (Supplementary Data **S2**)  Dataset 2

Genes (557): MRPL13 CNIH4 NOD2 UBE2V2 GEMIN2 MRPL48 NDUFS1 COX17 GYG1 TIMM9 GOLGA5 DRG1 DDX10 PSMD7 CNOT6 PCNA SNRPE RHEB BLVRA COA3 TBC1D31 TTC1 SLAMF1 POLE3 INTS6 BRCA1 UQCR10 UBAC1 MCM3 STOM ORC5 CSE1L IFI6 DBI FECH MYO5A EXOSC2 CRIPT PAXIP1 ENOSF1 RUVBL2 PFDN6 E2F3 PPP1CC SNF8 IFT27 CIAPIN1 EIF2B2 APOL3 RAN HEATR3 CLCN3 MRPS18A NDUFB3 JMJD6 MIEF1 ACP1 PCMT1 CCT4 COPS3 SMARCA4 GLMN PARK7 NDUFS4 NDUFS5 AGPAT4 RPA3 MRPS31 NARS1 MX2 MCUR1 FARS2 SYT11 SLFN12 EIF2S2 CYP11B1 RNF103 GLA MCTS1 DBF4 TARS1 CCNH SMARCA5 SOS1 MX1 RAE1 CARS1 HIKESHI NDUFC1 STX18 POP4 HSPE1 PSMB9 DUT FH VRK2 OAS3 POP5 PDHB ISG15 CCT6A SAT1 EIF4E2 GRPEL1 NDUFB5 BLZF1 HMGXB4 RWDD2B RIDA SQLE BAK1 CASP6 SNAP29 PSMC2 ASCC3 ALG9 ATP1B1 CAND1 MTAP MOSPD1 PTRH2 DNAJC2 ITGB1BP1 SKIC8 DDX1 PSMA4 MRPS33 UBE2B ISG20 NUP37 EMC7 DLAT KIF20B CASP1 SDHAF3 DLD LGALS8 ATP5F1E NIF3L1 LSM3 HADH ITFG1 DNAJA1 YME1L1 INTS12 TAF9 SAR1A CDR2 BTG3 MRPS15 POLR2K EIF5B SMAD2 MRPL58 CHMP2A EXOSC9 TXN NDUFB4 TAF5 KLHL7 MRPL17 AVEN KLC1 MRPL18 ALG8 SRBD1 CDK2AP1 MLH1 KLF12 GLRX3 CSTF2 SCP2 CLEC2D RSAD2 ETF1 SPATS2L DHX15 TXNL1 CASP7 BAG1 COX5A TBX21 PSMD6 IFITM1 CKS2 LAMTOR2 TPM4 PDCD2 RMDN1 DHX29 ACAA2 SDHC ENOPH1 PPID PSRC1 ATP5F1A AGA DDX60 AIMP2 DCAF17 CDKN1A TIMM23 USP18 CYRIA PTTG1 MRPS27 MRPL46 NDUFAF1 UTP18 AIFM1 PAAF1 SLC25A12 DDRGK1 RPS6KC1 COX7A2 UBE2L6 SAC3D1 SMCO4 PSMB7 HEATR1 SUCLG1 RFC2 CDC123 WSB2 MAPK1IP1L NAMPT UFC1 CDK12 METTL22 UBE3C TSC22D1 VDAC3 SCO2 PPP2R5C IFI27 COPS4 LSM5 GBP1 RBBP8 FABP5 RWDD1 KPNA2 HADHB RFC4 COMMD3 RAB40B NFYB SRP19 STOML2 CYCS CDC37L1 CLN5 INTS13 PPT1 ATIC IFI35 LAMP2 MTCH2 BZW2 ATP5MJ CCR1 USP16 NDC80 EMC8 PDCD5 IFIT3 RBCK1 WASHC5 SRR ATG3 FASTKD3 FOXK2 ARMCX5 QDPR PIK3CG RPL26L1 CERS6 CACYBP RBX1 DERA ATP6V1C1 TFG PIP4K2C SCAMP1 CDC5L INTS7 STMN1 MBIP DYNLT1 ETFDH DR1 NDUFS3 PLSCR1 MPHOSPH9 CDC25B MTX2 TUBG1 METAP2 NDUFAF4 IFI44L COL9A3 HPRT1 MRPL22 PAIP1 ZDHHC4 NUP153 HYPK TSN NDUFS6 PSMA3 COPS8 TAP1 CCDC88C TAF1B MRPL19 SLC35F2 TRIM26 ALKBH1 VPS35L ITGB3BP UMPS NINJ2 SSBP1 HEG1 PLIN2 IFIH1 OXCT1 AZI2 RANBP9 DNAJC9 CEP43 SLC30A9 RBM15 STAU1 PSMG1 IFIT5 C1GALT1 SNRPD3 CHCHD3 ARPC5L PPM1G PLAA TCTN3 ATP5MG SMC3 ACSL1 ASAH1 MPC1 TRDMT1 FERRY3 CHMP5 CBR1 HSD17B12 RAD51AP1 GIGYF2 ATP6V1A ANXA2 MRPS35 SCFD1 GNG5 PI4K2A HAT1 PTS DIMT1 RFC3 LCP2 COPS2 EI24 PSPH CKS1B TLE4 MRPL20 UTP11 CD2AP MRPS22 EIF2AK2 GTF2E2 PDHA1 H2AZ1 NDUFB6 CCT2 FASTKD2 IFIT1 COX6C FGL2 MAP2K4 ADAR SLC20A1 ATP13A3 TIMM17A RMDN3 WASHC3 B4GALT4 NECAP1 PDXDC1 COPS6 CCT8 NMT1 BPGM C11orf58 TMEM70 TPRKB PELO TTF2 GTF3C3 OASL GMNN PTPN2 TMCO1 PRPF18 SNRPB2 NCBP1 PPA2 MCM2 RABEPK PDHX CMC2 ZFYVE21 SMAP1 MRPS14 TALDO1 DPM1 UQCC1 MICB IFI44 H2BC9 HSPA14 CDC73 DDX46 CPSF6 DHRS9 SOAT1 RTP4 PCNX1 ZC3H15 RBMX2 PSME1 QKI KIFBP SAMD9 RPS6KB1 STK17B RAB7A FEN1 NTAN1 NUP58 FBXO5 ENY2 PIGF EIF2B1 PDS5B RPS27L TWF1 JAK2 CETN2 RPP40 UBE2K GUSB YIPF1 CSTF3 MPC2 INPP1 CBX5 KEAP1 RPF1 TEX30 HSP90AA1 OAS2 TMEM126B UBXN8 MSH2 GLT8D1 UCHL3 RNF11 SEC23B BORA THOC7 UQCRB SLC25A20 NARS2 RIOK2 RAD51C NDUFA8 RCN1 USP10 TBCA PRDX6 ELOC NCAPD2 UQCRC2 CEP76 MED6 IFT25 DCTN6 MTHFD1 GPKOW SYNCRIP HCCS OGFOD3 FOCAD FAHD2A DDX24 GTF2H2 GALC HARS1 DIABLO DDX49 KYAT3 OAS1 AFG2B VTI1B TXNRD1 PUDP PRPF4 MT1X MRPL57 NDUFB1 TNFSF10 HDAC2 EMC3 ACOT13 METTL5 COX5B STAG1 CLTA ANAPC5 RTRAF GPR137B NMI RAB22A PUM3 HNRNPD PPP2CB MED27 PSMD1 CTPS1 HERC6 TRIM14 EHD4 MED8 GRSF1 MSH6 PSMC3IP UFSP2 EIF2B3 THG1L CEBPG SQOR RTF1 UBAP2 HERC5 ABITRAM TSG101 CEP63 NPTN YWHAQ STAT1
Column: 41598_2019_45989_MOESM3_ESM.xlsx-CD19_Violet-ABCE1
Caption: classify patients more effectively. The genes in each module are available in (Supplementary Data **S2**)  Dataset 2

Genes (597): CNOT8 LPGAT1 MEF2C CRBN ARPC1B TMBIM4 HNRNPM PDS5A EFR3A ZNF721 BMP2K ZNF33B RIOK3 DIP2A MTMR4 ZBED2 KMO CD24 RBMS1 ZNF468 KRIT1 PDCL PAIP2B METTL8 MARCHF1 TM2D1 PAXBP1 LARP4B PSMF1 SLK RAB11FIP2 TMCC2 KDM3B GLIPR1 PHTF2 OGA EXOSC5 RFWD3 OTUD4 AGPAT5 ABCC5 RALGPS2 IL6 FAM13B SPTBN1 RAB14 HAUS2 LBH FCGR2B PHF20 NDRG2 AP1AR E2F5 REST USP34 TNKS2 IFNGR1 EPS15 SCRN1 USP9X CEP83 BBS10 P2RY10 VPS13B MINDY2 TCF12 KIAA0040 VPS26C TLK1 BTN2A2 OPN3 PLAGL1 PRRC2C CDK13 SECISBP2 MARCKS ARID4B NOTCH2 ZNF146 RAB3GAP1 FCRL2 SLC46A3 WDR82 ARFGEF2 YTHDC2 SIRT5 KDM4C SRPK2 RBM5 TCL1B SMYD2 ASAP1 ABI1 NPEPPS WDR77 LANCL1 ZNF26 BIRC3 SLC25A24 SNX3 MARCHF3 C11orf21 MVK FOXN3 TBC1D5 POGZ CNNM3 RAD52 RAP2C BACE2 SHOC2 CLCN4 CREB1 FBXO41 FMR1 TSPYL4 NSFL1C TSC22D2 MEX3C ALDH1L1 PLPP1 CCR6 ARHGAP10 LPP KCNMB3 TRIO PPP3CA GATAD1 HDAC4 DNAJC16 EIF3M CCNT2 PRP4K TOB2 GALNT7 DIAPH2 ANXA11 RSRP1 MRPS30 CALCOCO1 CCSER2 GNG7 PPP1R12A RFX5 RREB1 PIAS1 ZNF75D MAP3K7 ZFC3H1 PLA2G4C SLC35E3 RSF1 DENND4A COL5A3 ANKRA2 SEH1L PRKACB ATXN10 ACSL3 APOOL VPS13C LEMD3 MSL2 ZNF701 LIAS OSGEP CYP2E1 STK38 ATAD2B ATF7IP2 RBM25 PTPRK APPL1 TRIB2 ACYP1 ERBIN USP15 FCGR2C ATP8B1 RBM39 SLC15A2 STEAP1 PCF11 SCAF4 PIKFYVE CSAD PSME3IP1 OBI1 CASP8AP2 TOGARAM1 SETBP1 DBT KMT5B WASHC4 ACAP2 MSANTD2 RESF1 TSPYL5 ZBTB20 DUS2 CRYL1 KMT2A HMG20A TMEM63A ALMS1 DAPP1 GFOD1 LZTFL1 ITSN2 BTBD1 RPS15A SRSF11 ZMYM6 COIL KIF16B ENTPD4 USP33 PLAG1 PKN2 ZNF518A ARID1A MFSD11 SYNRG MAP4 CSNK1A1 FBXO28 ATP2B1 PODNL1 MYO1C BANK1 LYN LUC7L3 DDX52 TSR1 PTEN DSE REL ADARB1 GARRE1 PLEKHM1 TTN VPS13A PPIP5K1 VAV3 WNK1 GSTA4 CHD1 MEF2A CRY2 ZNF354A TIA1 ATXN7 MR1 LRRFIP2 CIAO1 SLC4A7 CAT SNAP23 TANK GPR183 EVI5 EXOSC7 ARHGAP5 HERC4 BLCAP GALNT10 SECISBP2L ANK3 ZNF675 FRAT1 CR2 ALCAM PRR11 GPR153 RPL28 CD1C GTF2H3 CRK SIAH1 MSL3 FBXO42 CYRIB KPNB1 ARNT TASP1 MAT2B RALGPS1 DOP1B SLC2A6 KAT2B EAPP PEX12 RALGAPA1 DIS3 DCLRE1C CEP104 SNAPC3 POLR1B WWOX UBP1 ALPK1 CDC42EP3 MAP3K5 SEC24B NFATC2IP RABGAP1L SH3BP5 ETAA1 BLTP1 PTK2 IKZF1 ST8SIA4 ANKRD36B MAP3K8 TMEM268 KLHL24 SHMT2 PFKM TSPYL1 NUP43 SKAP2 SMARCA2 RETREG2 ANKRD10 SLC38A6 LSM14A CEP135 ZNF611 PPFIA1 TTR ZC3H7B SUN1 AHCYL1 UTRN USP6 EGR3 CAPN3 RPS6KA5 HECTD4 ZNF532 FBXO3 AVIL PRKAR2A TUT4 RMC1 ZNF669 ZNF273 ZBTB24 IL7 ZNF154 PRKD3 KLHL20 CBFA2T3 JRKL ZNF160 DYNC2I1 FAM53C IL13RA1 TRMT13 RBL2 UBQLN4 MALT1 USP4 TAB2 TMEM212 CR1 CYBB PARP12 TMEM41B CLEC4A GOLGA4 THOC1 USP6NL CD180 SPAG16 ELOVL5 KPNA1 RGP1 METAP1 NFYC TTC13 ADD3 TRIM38 RABGAP1 UBE3B RBM48 KRCC1 NHLRC2 TNFRSF10C ENTR1 ZNF506 TASL TPR HMGN4 ST13 PYROXD1 N4BP2L2 DCK PRKAA1 CTSS PDLIM1 APPBP2 YWHAB SLC35E1 CTNNB1 PDCD6 REPS1 HDAC9 SERGEF SFTPB STAP1 INPP5B LONRF1 ZNF573 TMEM267 UST PRPF39 METTL4 CA5B ARHGAP12 METTL3 EIF4G3 PGF SNX10 SMN1 APAF1 UBE2D4 DZANK1 TOP6BL PLEKHF2 APP UVRAG ABCG1 MYO1F ZMYND11 WDR11 ADAM17 PHF2 CILK1 MED14 PRDX2 N4BP2L1 TMEM168 AIDA ASPH PHKB NEMF HEXA ZFX BICD2 RRAS2 DNAJB14 TSPAN13 WAPL TCF4 AIMP1 RFX7 USP22 LAPTM4A DSP CD47 QRSL1 RUFY2 LARS1 OSBPL8 ATF7IP MPZL1 PKNOX1 SYK STX7 LRRFIP1 ZNF107 GNE AKAP11 ZKSCAN7 MZT2B MBD4 MACF1 HCK TSNAX OSBPL10 TMEM9B NDUFAF7 CREBZF AKAP9 FUBP1 TRIM52 ZBTB1 UTP6 IL15 ZNF764 PCMTD2 MAVS WWC3 USP47 SACS ARHGEF6 ZNF587 BLNK DLGAP4 TAF9B CDC40 PREPL IRGQ HNRNPH1 GPATCH8 CHD9 ARHGEF18 PHLDA1 ITPR1 AMMECR1 AHNAK HEXIM1 ZNF529 GPR18 RALGAPB MARCHF6 TIPRL PUM1 TARBP1 JAG2 SPG11 CBR4 PRDM10 ZNHIT6 SUPT20H HRK AGL NR2C1 FBXW12 TRMO TSPAN3 FGFR1 PPP6R3 ATRX RALB ZNF85 TNFAIP8 DYM ARGLU1 DCP2 ADAT1 TAOK1 SMC6 GRK3 NRCAM SPIDR ZNF510 DLG1 RIPOR2 RNF38 DCUN1D4 ZNF665 ZNF562 BMAL1 PITPNA PTGER4 NCOR1 STRN SWAP70 MIA2 MOB3B NAAA TRAPPC2 SLF2 TBC1D9 CIRSR FKBP9 ATP10D ERP44 CCNG2 IDO1 NAA40 ZNF280D PTPRC SLC35D2 BAZ2B BRD4 OSGEPL1 ARHGAP26 MAP4K5 PATJ SPG21 UBXN7 DCUN1D2 JADE3 ZNF43 DUSP22 PTPN6 ATP8A1 PTBP2 CD46 CWC25 IRAK4 PSME4 SLC2A3 ZNF142
Column: 41598_2019_45989_MOESM3_ESM.xlsx-CD19_Brown-ABCA1
Caption: classify patients more effectively. The genes in each module are available in (Supplementary Data **S2**)  Dataset 2

Paper: PMC6610624 (part 3 of 4)
